Paper: PMC4638154
Source: Rummagene, which extracts columns of genes from supplementary tables. Genes are given as human symbols even where the study used another organism, and not in the table's order.

Column: pone.0116006.s026.xlsx-Feuil1-Unnamed_1
Caption: accordingly considered as a common signature of transcriptional changes in response to 3D COL1 (**S3 Table**)  3D COL1 core signature.List of genes similarly modulated in CTRL and MT1 MCF-7 cells in response to 3D COL1.(XLSX)  Click here for additional data file
Genes (30): ACTG1, ALDOC, ANGPTL4, ANKRD33, ARL2, BCKDHA, BOK, CUEDC1, DDIT4, DHRS2, ETFB, GAD1, HACL2, HCFC1R1, IER3, IFITM1, IGSF1, ISG20, MACROD1, MFGE8, MT1A, MT2A, MVB12A, NDRG1, S100P, SCNN1A, SERPINA3, TFF3, VEGFB, WDR54

Column: pone.0116006.s026.xlsx-Feuil1-Unnamed_6
Genes (97): AIRE, AKR1D1, ARL5A, ASPM, ATP2A2, BCLAF1, BMI1, C2orf69, CCDC14, CCNL1, CCR6, CD24, CDAN1, CDK5RAP3, CEBPZ, CRCP, CREB1, CSE1L, DCP2, DDX5, DEK, DICER1, DKK1, DMC1, DNAJC28, FAM177A1, FARSB, FAT1, FKTN, GABPB2, GJC1, HERC4, HNRNPA2B1, HNRNPH1, HNRNPR, HSP90AA1, HSPH1, IL18, INIP, ITIH5, KIF20B, KPNB1, LILRB1, LILRB3, MCM8, MPHOSPH10, MSH3, MYO5C, NBPF11, NECAB1, NMD3, NOP58, ORC6, PCLAF, PCNT, PDCD7, PDE4C, PILRB, PNN, PNPT1, POFUT1, PTBP3, PTPN11, RBBP8, RBM25, REEP5, RO60, ROCK2, RPS6KB1, SHCBP1, SLC16A12, SLC25A51, SLC35A1, SLC39A6, SMC4, SPDYE8, SPTSSB, SRSF5, SSB, SUGP2, SUZ12, SYTL2, TACC1, TAF1C, TBK1, TCAF1, TDG, TFRC, TMEM64, TPR, TRIM33, TUG1, UBL3, UHRF1, UPF2, ZNF430, ZNF674

Column: pone.0116006.s028.docx-0-Genes_up-regulated_in_MT1_cells_on_2D_Plastic_1
Caption: 5 down-regulated were consistently regulated at 24, 48 and 72 hours (Fig. 4B and **S5 Table**)  List of genes consistently modulated by MT1-MMP in MCF-7 cells plated on 2D plastic during 24, 48 and 72 hours.(DOCX)  Click here for additional data file
Genes (10): GALC, IGFBP5, IGSF1, MESP1, PLA2G10, PMEPA1, SPANXA1, SPANXB1, SPATA7, TFPI

Column: pone.0116006.s024.docx-0-RNA_species
Caption: [44]. Sequences of forward and reverse primers (Eurogentec, Seraing, Belgium) used are listed in **S1 Table**  Sequences of RT-PCR primers used.(DOCX)  Click here for additional data file
Genes (8): ANGPTL4, BIK, GJA1, HNRNPA2B1, HSPB8, ITGB1, NRP1, TIMP3
